Gene lists read by software from the paper's tables and supplementary files (Rummagene). Names were converted to human gene symbols, whatever the organism studied; row order is not kept.

Genes (109): DENND1B, GIMAP4, IL12A, IKZF3, ERVW-1, BTBD8, IRF5, ADAMTSL4, FKBP8, IRF8, MFSD1, CAPSL, ZPBP, FYCO1, RREB1, QTMAN, SSR1, CCR1, NKD1, IL20, RIPK2, MAFB, CCR2, CXCR6, RBM48, WNT3, GSDMB, IFNGR1, CCR5, STH, PPM1L, OSGIN2, NSF, CCR9, HORMAD1, IL10, RPAP2, CCR3, GLMN, SMC4, GSDMD, GIMAP6, STAT4, MLF1, LZTFL1, ZPBP2, LXN, XCR1, SPEF2, IL19, UBA52, PEX1, RTP3, SNX20, LRRC2, BRDT, CYLD, TICAM1, NSMCE2, MAPT, KXD1, NOD2, MCL1, IL7R, TNFSF15, SLC6A20, KPNA4, KANSL1, PGPEP1, IFT80, CRB1, IL12B, NLRP3, ENSA, YEATS4, PPP5C, TNPO3, GFM1, PDE4D, ELL, MROH6, ARHGAP27, ORMDL3, RSRC1, LTF, GIMAP7, TRIM59, IL12RB1, ARL14, CRHR1, LYZ, GIMAP2, IKZF1, SPPL2C, UGT3A1, ARL17A, MAPKAPK2, GDF15, RARRES1, HCAR1, CTSS, CCRL2, GOLPH3L, EPHX4, PLEKHM1, SPTSSB, GATAD1, NFKB1, TGFBR3
Column: 41467_2019_8923_MOESM5_ESM.xlsx-S_Table_2_-_Gene_prioritization-Ensembl_gene_ID
Caption: chemokines or chemokine receptors were plausible candidates at many associated loci, for example suggesting IL1**2**  Supplementary Data 2

Genes (108): ZPBP2, SSR1, KXD1, GATAD1, IKZF3, RTP3, PEX1, IL19, GLMN, ADAMTSL4, UGT3A1, GIMAP2, PPP5C, NOD2, RREB1, PDE4D, RPAP2, XCR1, SNX20, PPM1L, STAT4, MAPKAPK2, ELL, IL12RB1, SPEF2, IL12A, ARHGAP27, HCAR1, GSDMD, CRHR1, NKD1, CCR2, CCR9, TNFSF15, IKZF1, TGFBR3, MAPT, YEATS4, RSRC1, GOLPH3L, CCRL2, MLF1, GFM1, UBA52, SPTSSB, CYLD, LRRC2, QTMAN, IRF8, IL12B, LXN, DENND1B, BTBD8, KANSL1, SMC4, ARL14, HORMAD1, TICAM1, LYZ, PLEKHM1, NSMCE2, ARL17A, MROH6, CTSS, RARRES1, ORMDL3, GSDMB, OSGIN2, IL7R, LTF, NLRP3, CCR5, MAFB, ERVW-1, TNPO3, CAPSL, MFSD1, SLC6A20, GIMAP6, ENSA, LZTFL1, GIMAP4, RBM48, TRIM59, RIPK2, BRDT, FKBP8, IFNGR1, WNT3, STH, IL10, NFKB1, MCL1, KPNA4, GIMAP7, CCR1, EPHX4, PGPEP1, ZPBP, IL20, GDF15, CRB1, CXCR6, IFT80, CCR3, IRF5, FYCO1, NSF
Column: 41467_2019_8923_MOESM5_ESM.xlsx-S_Table_2_-_Gene_prioritization-Gene_symbol
Caption: chemokines or chemokine receptors were plausible candidates at many associated loci, for example suggesting IL1**2**  Supplementary Data 2

Paper: PMC6400940
